Source: Rummagene, which extracts columns of genes from supplementary tables. Genes are given as human symbols even where the study used another organism, and not in the table's order.

Genes (26): AKT2, ASPSCR1, ATM, CLTC, ELN, EWSR1, FANCG, GNAS, HNRNPA2B1, KDM5C, KTN1, MDM4, MLLT6, MSH6, MUTYH, NACA, NF1, PCM1, RAP1GDS1, SFPQ, TAF15, TPM3, TPM4, TPR, TTL, ZNF331
Column: 13059_2015_694_MOESM1_ESM.pdf-1-Unnamed_0

Paper: PMC4506430
